Gene lists read by software from the paper's tables and supplementary files (Rummagene). Names were converted to human gene symbols, whatever the organism studied; row order is not kept.

Genes (5): JUN, GAPDH, CYP2E1, MAP3K5, CYP1A2
Column: oncotarget-08-6273.nxml--Gene
Caption: (Toyobo, Osaka, Japan). All primer sequences used for quantitative RT-PCRs are shown in Table **1**  Primer sequences for quantitative RT-PCR analysisc-Junc-FosASK1CYP2E1CYP1A2CYP3A11GAPDH

Paper: PMC5351630
